Gene lists read by software from the paper's tables and supplementary files (Rummagene). Names were converted to human gene symbols, whatever the organism studied; row order is not kept.

Genes (11): ALDH1L1 ALDH9A1 FIBIN FKBP5 GAPDH KLF10 LARS2 PHYHD1 PIK3R1 SESN1 XDH
Column: PHY2-13-e70170.nxml-TABLE_2-Gene_name

Paper: PMC11738645
